Gene lists read by software from the paper's tables and supplementary files (Rummagene). Names were converted to human gene symbols, whatever the organism studied; row order is not kept.

Genes (1976): NCOR2, SDHD, AKR7A2, NXF1, ARSK, ZSCAN9, ZBTB4, SUMO1, ACOT8, PHF19, FTL, SELENOO, IFI16, UROC1, VAV3, PSMB2, UPB1, SPRED2, NUCB1, DLG4, SNX2, TNFSF13B, COQ8A, WDPCP, FAM13B, ASPDH, ORAI3, PYHIN1, ZNF43, CD48, CRP, CHAD, POLR2C, RAB1A, RNF170, SRC, CHST11, ARHGAP15, EMC4, CD83, UBA1, CILP, LIMK1, OSBPL7, TUT7, COX5A, ZNF577, RORA, OSBPL9, CROCC, OMA1, SLC38A3, CALCOCO2, DBP, RPS8, DNAJC7, COL16A1, DNAJB11, ADAMTSL4, PIK3C2B, NFIX, CD8A, TSLIG3A, NLRC3, RPL34, LRRC3, PLXDC2, HPN, PTPRC, RPS20, APBB1, GTF2A2, ASB9, IKBKE, TKFC, PTPRD, HSP90AA1, STK17A, BCL11A, TBC1D8, GABRE, ABCA7, CD44, SAP18, ICE1, NIPAL1, KDELR3, ZNF736, ZDHHC4, AAK1, SOX9, COX18, DNAJC19, TIMD4, IQSEC2, SWAP70, IL34, KLKB1, MLIP, DDX50, ELOA, MRPL12, ITK, GRAMD1B, DACT3, SNRNP25, CPT1A, ANXA5, MILR1, IL11RA, FOXJ3, PRKX, TAPBP, APOC1, SERBP1, SRD5A1, P3H2, DHTKD1, NALCN, NR5A2, SH3D19, PTPRE, SNX12, GRTP1, GRIA3, ENOSF1, TM2D2, PMM2, YBX1, XDH, SLC16A13, TOMM40L, NME4, ARLN, LXN, UNKL, PCDHGB5, TTC38, TMEM106C, PLGLB2, ITGAV, SCD5, PBLD, PLEKHG2, ARHGAP24, GZMK, FGGY, GAPVD1, RAB40B, GPR88, ISM1, HPS5, ARAF, PI4K2B, SETD9, ZNF665, PHLDA3, GORAB, FAM20C, LCK, PDIK1L, ADH1B, PHKA1, DDHD2, ACMSD, SOX4, ADI1, MTAP, IVD, TMEM245, ANKRD46, FXYD1, EPN1, MITF, RAB17, MACROD1, OSBPL3, CELF1, PELI2, CHORDC1, LIN7C, ZNF449, CD96, MFHAS1, CDIPT, ZNF500, MYC, SIVA1, SELENOP, PPM1K, CALHM2, PLXNC1, IP6K3, DYRK2, SGMS1, STK38, USP33, GSTK1, PPP4R1, ITIH1, COL1A1, ASB13, DNM1, KIAA1191, EPHX2, DCLRE1C, C6orf120, IDH3B, AHCY, NUDT8, ZNF14, GRHPR, GABARAPL1, CCDC38, NPNT, RUNX1, MAOA, NSUN6, SLC47A1, BOLA1, OCIAD1, ZFP3, EMP2, QDPR, SH2D1A, CCDC24, CYLD, PDZD2, PML, FGD4, CDKN1B, BBOX1, WDFY4, POC1B, SSU72, CLN8, POLR2H, HSD17B14, TLE1, SLC45A4, STAMBPL1, VIM, SETD7, CHAF1A, WIPI1, NLRC5, UNC119, GEMIN4, AMN, MATK, TMEM106B, TMEM52, RIC8B, GBP2, PIK3CG, C8orf82, TSC1, GJB1, TESPA1, SH3PXD2A, DIAPH2, TUBB2A, MGST2, SMARCD3, CCDC9B, LRRC37A3, RGS10, PSD3, BCAT1, RPP25L, COL5A1, RDH5, SRGAP2C, FCHSD1, GPR176, FOXO4, PLXDC1, TRIM3, RBP4, CYB5A, CYP4F12, NTN4, DSN1, APH1A, DHRS4L2, PIP4P2, HEATR5B, GC, PSAT1, NDE1, CCL5, ARL4C, DPP8, NUP98, ADK, ISCA1, GCAT, RXFP1, LIPG, XPOT, SLIT2, VCAN, SIDT1, SDC2, NBEAL2, STMN3, CARS2, MAPRE1, C1orf53, TMED1, SLA2, TK2, ATG13, AJUBA, ADAMTSL2, PPP1R21, PFN2, KSR1, TRMT11, RNF213, B3GNT2, MME, ARGLU1, ZC3H6, AKIRIN1, FAM8A1, ATP1B1, ANKZF1, MEI1, CD82, TTC36, TESK2, ENTPD4, METAP1D, RHOF, NDUFB4, ABHD14B, KANSL1L, SNIP1, ZNF319, RET, PPP2R5D, CCDC7, BCL11B, OTUD5, BCKDHB, NCBP3, KLC4, LY9, PIEZO1, WTAP, DCDC2, GUCY1A1, PRDX6, ANAPC16, GPHN, CD302, PROX1, GCDH, MYO18A, ABHD10, NAV1, SENP8, BCOR, TMEM229B, DNAL4, MPDU1, RPL4, PPP1R26, PPM1A, NECAB3, MYADM, LRRC58, CLIP3, LAMA3, ACTR1A, VMA21, OXA1L, CAPN2, MAIP1, FSD1L, TBC1D2, GMCL1, USP30, CD226, KCTD12, DPP9, CHD4, COX6A1, GPT, TMEM256, PCSK7, APBA1, KIF21B, MARCO, PDS5B, PRKCQ, DNASE1, CCT6A, KCNA3, PMM1, NFKB2, PSMB1, COXFA4, CYP2D6, PARP15, ADGRG6, CDR2, LENG1, GLIS3, CLEC10A, SEMA5A, TTR, GBA2, ATP5MC3, TACC3, TP53RK, ANO1, CLEC2D, EPB41L5, MACO1, STAT4, ECE1, DDX5, RASSF4, MAP1A, FCGRT, UBP1, CAPG, GOLM1, SUMF2, COL28A1, GALNT16, ALDOA, DPP7, LYSMD4, SLCO1A2, MRPS35, MICU1, AIG1, IGFBP4, SLC38A1, GOLGA1, CDYL2, SNRPB, PMEPA1, NDUFA2, SKIL, CETP, ATP2A2, BHMT, FRY, DHRS1, SLC2A4RG, ARMCX3, REV3L, ZBED5, ATL3, PACS1, DRG1, TADA1, SLCO2B1, SLAMF7, TAF6L, TAOK1, SNX20, SENP1, ZNF519, FUCA1, KBTBD11, ADH6, TRERF1, ASL, SPAG7, MAT2A, ENTPD7, ZRANB2, GCNT4, GPAT3, RUNDC3B, MAGI2, CCNH, PPP1CC, DPYSL3, CHST9, TP53INP1, MRPL41, HMCN1, ZFX, YWHAZ, MRPL15, SYNJ1, ABCG1, KLHL8, NEURL1B, PCED1B, EXOG, PRKACB, WDFY2, KCTD13, TOMM22, MKKS, EPHA4, PRKAR1A, SLC35A3, ANAPC11, STARD9, PTER, CDC37, ZNF771, WIPF1, MLH3, MYCL, NT5C3A, AXIN2, GPR174, CLDN11, MLXIP, MXRA8, PCBD1, MAPRE2, CHRNA4, UBASH3A, AMD1, LYPLAL1, DMAC1, GALNT18, CEP152, APBB1IP, ACBD5, SIRPA, PLCB2, CCR5, RBM33, MFGE8, UNG, LARP4, TTC14, GFI1, PLAU, ESPN, MORC4, CPN2, TGFB1, MRPL32, CHD7, PTPN7, SLC25A13, KYNU, HCST, PLD6, SLC37A1, RETREG1, SLC22A1, CD2, VPS4A, SMIM19, IRF4, SPG21, PROC, MANF, ALDH2, CXorf38, IL1R1, TMEM254, JUP, PER3, EZH2, TMTC2, NOTCH3, CARMIL3, RGS3, SMARCA2, PLCG1, RASAL3, KLF15, PKD2, GRINA, COL14A1, KLHL21, PRDX2, DOCK11, PEX19, ANXA1, TCEA1, HPCAL1, CARNMT1, SLC2A2, SENP2, ENPP1, ADGRA3, AFAP1, ACADL, OAT, BICDL1, ZBTB48, GIPC2, AP1S1, UGT1A4, FGFR4, ACO1, ALDH8A1, FBXL2, TNRC6C, AP1AR, HOOK1, GNE, ASCC3, DCXR, SERPINA4, SLC25A22, LAMC3, LAX1, SUN2, CERCAM, ING5, KLHL6, NUAK1, RIPK3, ESPNL, GATA2, SPART, NIPSNAP1, CTNNBL1, TNFRSF12A, ARAP2, SMURF2, EMP1, BCL7C, CD2AP, SULT1A1, PIK3IP1, IGSF9, SLC25A24, EIF3B, ITPR1, RMDN1, UQCRHL, TARBP2, DAPK1, MRPL16, SPICE1, POLR1D, TMEM127, RPS4X, GATAD2A, GCHFR, OTUD6B, VAV1, EPHB3, ISOC1, MSN, SIRT3, CPNE3, PDLIM5, SLC9D1, PHYKPL, FKBP14, FAM219B, GLS2, PPP1R9B, FN1, ADH1C, EIF4H, ADHFE1, NUBPL, OGFOD3, SARDH, IL7R, LSM14B, DGCR6L, TUBB, OAZ1, CIITA, CSK, NABP1, BCL9L, PSME3, MED1, IKBKB, TFAM, TNS2, CD24, ARHGAP30, EVA1A, RBM47, PPT2, SLC7A2, TP53I3, MAP3K12, ZNF587, HOGA1, PCGF2, ZIK1, LAIR1, TNFAIP2, MAN1A1, PHYHD1, MRC2, FTCD, ACTN1, RPL5, FUT8, ALDH7A1, YPEL3, HGD, PIK3CD, NDUFC1, ALDH1A1, WDR7, RNF128, SLC7A6, DHRS4, SLC6A6, AKNA, RFX3, ICAM3, POU2F2, TOR1AIP2, RELB, OSMR, MORN1, RPUSD1, BICC1, GPNMB, B3GNT5, IL12RB1, DPT, MAOB, RPS21, INPP5D, ZNF697, APOA2, MAVS, ATG2A, EIF2AK4, CHCHD7, TARBP1, DDX6, PDK2, DST, COX7C, E2F3, UBR2, ERP29, SNX4, LAPTM4A, ARHGAP45, EPDR1, ZNF35, ROMO1, RHOQ, CLDN23, PRKN, ST3GAL6, TMBIM6, NAP1L4, KCNN2, HERC5, ZDHHC11B, KLF16, SGF29, DZIP1, F2, PCLO, VTA1, C11orf71, CLPX, ST3GAL1, SMOC1, STK17B, CD37, CBL, NDUFB5, KCTD7, PREX1, NAA15, BICRAL, CYP4F11, PIWIL4, SLC16A2, GABPA, ORC4, TCEA2, ANXA13, EDEM2, TRAF6, CMYA5, LIMK2, SLC25A26, SACM1L, PIM1, TSR2, OGFRL1, SNAP23, CDH23, ETV6, STXBP5, OTUD7A, POGK, LILRB5, ADH4, NCOA5, PCK2, HACD4, BCAR1, KLHL29, SENP5, CSPG4, MGAT4B, GPC4, VPS37C, KDM4C, PARP8, CLU, FAM78A, POLR2I, PREB, THEMIS, RPRD1A, MINDY1, PITRM1, ATP10A, RELT, CNBP, HSPH1, TMEM14A, GDPGP1, ACAP1, ITGB5, CDAN1, AVPR1A, SMARCD1, CHRNE, PHB2, PTPN23, WBP2, MYO16, NR1I2, MFAP4, TENM1, ZNF717, FAXDC2, ZNF827, TMTC1, ABHD14A, HDAC7, GDF7, ZBTB39, BCAS4, ANKRD35, RIPOR1, HSPA13, TOX, STK32C, MAF1, MGAT5, CSNK1E, CASP4, KNTC1, ACVR1C, ANTXR1, TNFRSF10D, ZNF888, DHX8, ZYX, ZNF430, PPARG, EHMT2, SET, XTBD1, CSTF1, OSBPL10, SRP9, GPR132, CA2, ZNF10, TOM1L1, DNPEP, MYO1G, CYC1, ABHD17B, ODF2L, FGFRL1, SFPQ, PMVK, SPATA25, ALDH3A2, NR3C2, ZSCAN26, GMIP, WDR74, PTRHD1, LRRC31, RUBCNL, CCL2, RETSAT, RILP, INTS6, JAG1, NAA40, MICAL1, ALDOB, CLOCK, NFKBIE, CSTF2T, LRRK1, GOT2, ITGBL1, KPNA4, RDX, NFATC3, VPS13D, SLC25A4, LAMTOR2, EFEMP1, KCNAB1, GPS1, CYB5R1, C1orf198, MRPL37, CDC42EP3, DIRAS3, RCC2, SEC23B, PODN, CDC42SE1, AQP11, LRRC7, PIKFYVE, MOB3A, RPL7, BICD1, TYMS, PLPP3, ABAT, STXBP1, EHD2, GLRX5, KIF2A, CPS1, PRR4, TMEM59, LBH, MLLT3, ZNF680, SMCHD1, MMP14, IL6R, SON, CCDC88B, MRPS18A, TFPI, ZNF639, ERLIN2, AZGP1, IRS2, ENY2, AKAP6, PGM1, IGFALS, ITPKB, CD69, CRIP3, TBCA, SPACA9, NFKBID, MS4A1, PCNX2, AASS, RHOBTB1, RPLP0, SETX, ELMO2, MRPS26, PNPLA7, SCHIP1, LRRC4C, NDRG1, ZNF655, PTCD3, LGALS3, TC2N, ARHGAP5, POSTN, TSPAN32, PDIA5, CACNB3, ZNF836, GTF2H5, ZBP1, CYP4A11, CD3E, ADIPOR1, USP46, ADH1A, SLC39A10, SETD3, MZT2B, PRMT2IP, SEC62, CD1C, ELF1, RNF169, VTI1B, CACNB1, PIK3R5, SPSB3, IGSF3, APCDD1, MRAS, PLA2G4C, ARHGAP11A, ANKRD13D, LNPEP, METAP1, GOLIM4, SLC27A5, ZNF431, MTHFD1, ITGAX, KIAA1755, ZNF714, CARD11, PCGF5, ADAM19, NDUFV1, ARHGEF1, GNL2, RARRES2, TRMT9B, PRKCE, SLC19A2, CIART, CHST3, SUSD6, CARD8, BLVRB, RPS25, GSN, HPD, ADAMTS10, HINT1, DGKZ, SLC25A33, S100A16, PJA1, IL15, CENPC, NOP14, NT5C3B, UAP1L1, CD3D, NAP1L1, NUDT13, CTSK, SLC35F6, BCL2, HUNK, DGKA, CYP4F3, CTDSP2, DEF6, AAMP, FTCDNL1, DOCK10, ARHGEF2, SPCS1, ZNF101, SP140, GCH1, MRPL49, RPS15A, PATL2, DUS3L, NPTN, VAMP3, CELF2, AHSG, LARGE1, AMPD3, KATNBL1, CAT, GLYCTK, ARMC9, NIN, CENPV, MGST1, PTPN22, CLRN3, FAS, COPS5, TRIM38, NAGK, EPB41L4B, TNFSF14, ATP5F1C, OPLAH, JAG2, JMJD8, HSPA5, ARID2, PGRMC2, SMO, DNAJC25, ABLIM3, TRPV2, HELB, SLC25A23, ADGRL1, BTBD8, SH3BP1, TMC8, AGPAT2, ZAP70, SFI1, SCAF11, TBC1D9B, CD28, MYD88, ATXN7L3B, PAWR, CD6, MIPOL1, DPY30, SERPINF2, MAN2A1, SEMA4D, RBP5, HIBADH, ADGRE5, LPA, PKM, HENMT1, FERMT3, PSMA2, CGAS, IFIT5, DESI2, CDH6, AQP9, LMBRD1, MAP7D1, SLC67A1, PIK3R4, SERINC3, SF3B3, ZBED4, KDR, DPY19L4, SUOX, RCSD1, PAH, ZDHHC12, PXMP2, TAX1BP3, ZSWIM5, ABCC2, MAF, DOCK2, VASP, CLCN5, AP4M1, TRPM2, RUNDC1, SIKE1, CPNE1, GLIPR1, AK4, ZNF544, ZNF510, HSD11B1, KCTD14, PPFIA3, CAMKK1, SMPD3, AKR1C1, GNB2, HERC4, TMEM50B, EIF5, MAP2K7, RORC, NUMA1, FCHO1, TIMM17B, PARVG, ANO7, FAR1, TIMM50, FLYWCH2, UTRN, RCAN3, MRPL11, FCN2, ANKRD44, NDUFB6, PPRC1, UGT2B4, LDHD, TADA3, COG3, GGACT, LITAF, POFUT4, FNBP4, TNFRSF25, PIGO, MITD1, AEBP1, DUSP18, NOD2, MRPL52, UGT2A1, ADCY7, CPED1, HADH, NDUFB7, D2HGDH, ANO9, TTLL3, JAK3, OSBPL6, CHFR, GLYAT, BMF, ITPR2, ZNF8, ZNFX1, CISD3, ATP13A4, CFP, FKBP8, SLCO1B1, CYB5D2, ZNF79, CDC42EP1, TOR1AIP1, HIVEP2, CCT6B, PRMT2, BIRC3, PDE4D, DCTN6, RUNX3, TBC1D10C, ARF4, TXLNG, RALGAPB, ENTPD1, IFNAR2, TMEM71, CCDC125, AIF1L, SUCO, ITPRIPL2, MAGI1, ANO6, CD52, KRABD3, TFDP2, SAMD3, SUSD2, CTSB, TALDO1, PDCD4, SLC35B4, ATP2A3, KNG1, JAK1, ZNF345, ACOT12, LSM11, SPINT2, PANX2, ORAI2, C3orf62, NMT1, PLEKHA8, GLIS2, CRLF3, UBXN6, ARG1, RPL24, TAGLN2, SOD1, ZMAT3, WASL, AQP1, NDUFS7, SPATA1, FIGNL2, STK39, AGAP2, DISP1, MAP9, ZFP28, SOWAHC, RTN4, SYTL1, RASGRP1, TOB1, STAB2, COQ3, PHF12, CNOT9, ASPA, CEP63, TET3, PTBP3, PLD2, JAZF1, DHRS2, YWHAE, LMNB2, COMT, ZEB2, ZC3H7A, UBE4B, NLRP1, DZIP1L, ETNK2, FLNC, MTF1, ARNT, PHLPP1, SEMA5B, SLC25A20, HOOK3, FDX1, MDH2, PIGH, ELMOD3, GLS, NCAPH2, ASPG, SLAMF6, FAM162A, DAPK2, ELF3, RNF125, AGTPBP1, PRDX3, GCLM, MRPL45, RAB6A, GPR75, FMNL1, ETV1, DCAF11, ALDH6A1, MICALL2, GCGR, INPP4A, CTPS2, DCUN1D4, PTMS, NEU4, CTH, DCTD, NOL7, LYRM7, DNAJC27, PTPN6, SPOCK2, PKNOX1, ABCC5, KLHL2, ABCB8, ABCC1, SPSB1, MAP3K14, MCCC2, FAN1, SYNGAP1, CCR2, DAPP1, LTAP1, CD3G, IL17RC, FBXO41, UBE2D4, ARFGAP3, CCDC102B, LSP1, GNAI2, NDUFA8, RND2, ATP5PD, TBC1D20, TRAPPC12, SNRNP48, TSNAXIP1, GCC1, GPRASP2, ECI2, CDC14B, MPG, EPHA3, APBB3, BNIP3, CLIC4, EVI2A, DENND1C, CD5L, CYP27A1, RRP36, TP53I13, USP31, TXN2, BAX, RAPH1, CD58, C5orf24, WBP1L, SYNPO, LFNG, INTS6L, UGT2B10, ZNF140, ABCB11, FOXO3, INPP4B, PFKP, SPECC1, ASS1, PI4K2A, MAML2, TRAPPC11, TBC1D22B, CRY1, IKZF3, APOBEC3C, SLC4A8, PITPNM3, KLHDC3, MMP19, WDR82, PRRG4, MASP1, TEAD1, KCTD10, TMEM62, DMGDH, UBR3, ADCY1, ORMDL1, PRKD2, TXNDC5, PIPOX, MAP3K7, NFIL3, TRAF3IP3, FBXO21, ST13, CSF1, JAML, S100A4, SORBS3, PTGDS, MMS19, NSD2, FCGR2A, SLC37A4, STUB1, CDPF1, DTNA, SLFN12L, DAGLA, DHRS11, BTF3L4, TLR6, MOCS3, FMN1, PDGFA, ABCB6, NDUFB10, GNMT, BIN2, TMEM165, SLC49A3, CHD3, SYK, MMP2, FYB1, GALK1, ATP5IF1, MAT1A, RHBDF2, SLC23A2, DNPH1, GAREM1, KIRREL1, CARMIL2, TPD52L1, HOMER2, CCDC30, HNF4A, ATP6V0A1, SLC12A4, PFKFB3, DNAJA3, GYS2, EMILIN2, WHAMM, TIMM17A, MTHFD2, CNPY3, GALM, SIAH1, UBXN8, SUGT1, IL13RA2, FNIP2, SERPINC1, CYTH2, NR1H2, SRPX2, TCF7, AGL, IGSF8, PSTPIP1, PDGFRB, MRPL9, ADAM28, NUDT15, UBE4A, ARFGEF3, MRPL54, ABCA6, PPM1M, FIS1, TMOD2, RUNX2, TTYH3, SLC20A2, NIT2, SDS, SH3GLB1, SMARCA4, ZHX3, BAAT, ANGPTL2, PLEKHO1, TRAF5, GPX7, ALOX5AP, ANKRD37, TMEM143, CYTH4, PON3, TOMM70, CCDC154, LMAN1, HEY2, TJP1, BTBD7, TIA1, TNFAIP8, EVI2B, ST6GALNAC4, CLN3, ABCC10, APOBR, CYBC1, SPN, SPAG9, SIRT1, XYLT1, LZTS1, STK10, CLIC5, ABHD15, SIK2, SDHAF4, PLAA, CD84, GPT2, SORD, SEMA4G, RHOH, NDST3, NBR1, GABRB3, SLAMF1, ACOT13, GPRIN3, DNMT1, NUDT6, PTGIR, CLN5, ARHGAP4, ZBTB8A, SGCB, XAB2, BPHL, COL1A2, ING1, CCDC15, FIZ1, MKI67, CLDN12, GLO1, INSR, SLC36A1, ADA, BAG3, AP5B1, SETD5, ARHGEF16, RMND5A, PCSK5, ELOB, KLRG1, GTF2IRD2B, NAGS, TRMT1L, CCNJ, AKR7A3, KLHL18, RTN1, YME1L1, MRPS14, ATP23, GK, LYPLA1, COL8A2, ESRRG, SERINC1, AADAT, DXO, LARP1B, PRICKLE1, ALG10B, PDE7A, CXADR, CPB2, MRPL43, ACVR2A, TMEM120A, HAAO, THY1, TRABD2B, WAPL, PLK3, HSD17B10, IL27RA, MRPS34, GAB1, SH3RF2, RND1, SINHCAF, SLC2A3, EIPR1, BTG2, MBLAC2, RPL37, VPS51, PRKCD, ALPL, NEURL2, MRPS21, MAP4K1, SORL1, LRRC1, CCDC28A, PIH1D1, RBPMS, FETUB, ZNF189, ZFP1, GOLT1B, HTATIP2, ZFYVE26, PDE4A, NAA38, ACVR2B, GEM, MBTD1, FNBP1, C16orf54, ADAM17, MRPL10, SEPSECS, RPS6KA1, KIF5B, RPH3AL, SSC5D, DBT, RBBP4, TEF, CBLN3, TRUB1, CFAP221, HEPACAM, EIF2AK3, BCL2L13, ZNF511, ZNF608, SLC35C1, NDUFA11, ECT2, PTPN13, NDUFA12, TRIM22, DNASE2, RASAL2, IQCE, RIPK2, SPATA7, IFNGR1, FSTL3, ESD, ITGA3, ZNF217, CASP1, CA14, BNIPL, SFMBT2, PARK7, RPL22, ARHGAP25, USP35, NUFIP2, ERG28, TMEM37, IER3, RNF130, KIF7, ARSD, HNRNPLL, ZNF529, RBM3, NDUFS3, FOXP2, RETREG2, CREB3L2, KCTD15, PNMA1, FGD3, S100A6, XKR8, TTC7B, WDR76, PSPC1, NDFIP2, NUDT9, PDZRN3, CDO1, GPRC5B, KMO, RPL11, ENO2, GEMIN5, CSRP2, UIMC1, ETFRF1, SMUG1, PWP1, FRRS1, AKT3, MTMR11, HACE1, CSAD, AVPI1, CPLANE2, LRRC32, ITGAL, ACSS1, PAPLN, ZNF74, FOXRED2, AEN, SLC35B2, RPS6KA2, CREG1, SLC2A10, MYL5, MYO5A, SPATS2, LAMA2, PKDCC, UQCR10, FZD4, APBA2, SLX4IP, CEP170, MVP, DNAAF2, CECR2, PHF7, DERL3, AKTIP, STK35, SOX5, DTHD1, ABHD18, DYSF, PARM1, STK4, RNF5, CCS, SLC25A15, ZNF66, TUFM, POLR2F, DOK4, BTBD6, ZNF831, C2CD3, BTN3A1, WWP1, SSBP2, CLDN16, TRAF1, PSMA7, SPP1, PFN1, ETV3, SURF6, CHCHD1, SULT1A2, GNLY, ACLY, MAPK8, ELK1, AMBP, ZFHX3, PIK3CB, MRPL57, SERPIND1, YES1, SERINC5, DNAJA2, MPC2, SLC7A1, PARD3, ATR, GLRX, SUMO2, TOMM7, EHBP1L1, MSRB2, ARHGEF26, HSD17B11, AGPAT4, BTN2A2, VCPIP1, IKZF1, ARHGAP17, SCNN1A, TTL, CFTR, TMEM82, FMNL3, TBCEL, SLC26A1, FGD6, KMT5A, ZC3H12A, TMEM154, N4BP1, USH2A, DCT, MOSPD3, WWC1, ZNF532, PREP, LTBP2, MOGAT1, CENPP, SERPINA5, GRAP2, ZBTB38, ZNF768, CHST14, HEYL, ALDH1L1, SELE, SLAMF8, KPNA2, SELENBP1, AURKAIP1, MTFR1, TXNRD3, FAT1, GRID1, SCARF2, RAB14, CCDC174, TEP1, ZNF69, CTSL, GPX4, GTPBP10, GYS1, FAM135A, ACSM3, FUOM, ZMIZ1, SCN9A, ZNF587B, ACTR2, ARHGEF3, F10, CFDP1, KLHDC2, SLFN13, ANGPTL3, RIDA, CFHR2, MDFIC, TLE3, NOAZFP, ZNF563, ZNF428, ZNF696, SERPINE2, SAT1, RBL2, FXN, MED22, JPT2, CRACR2A, SEMA3G, RNF141, DMPK, IL32, FAM3C, LCP2, DHRS9, CCND2, ABLIM2, RUSC2, CRTC2, TMEM231, ALKBH7, STARD5, TMEM192, CORO1A, NPR3, PYROXD2, C5AR1, CNNM2, MRPS18C, ZBTB33, HEBP2, ERBB3, MCUB, SLC41A1, TLR5, ELF4, MCFD2, RPL6, CENPF, PIK3C2G, BAIAP2L1, FERMT2, MROH1, ADA2, BTBD19, LY6E, RASSF2, ACADSB, ABR, GTF2A1, ZNF439, SP100, SLCO1B3, ITGA4, GPR146, IMP3, ATP5MG, TLR7, EFHC1, SMPDL3A
Column: LIV-46-0-s006.xlsx-Data-Gene

Paper: PMC12902203
